Paper: PMC8296642
Gene lists read by software from the paper's tables and supplementary files (Rummagene). Names were converted to human gene symbols, whatever the organism studied; row order is not kept.

Column: fphar-12-650216.nxml--protein
Caption: in-degree, out-degree, or degree, respectively. From the network, 43 key regulatory genes were identified (**Table 1**)  Forty-three key regulatory genes identified from the global signal transduction network between the T + SF group and the GL-pp groupLAMA2VWFFAK1YAP1AL3A1AL3B1LPIN2GRB2PLD1PURA1FLNCPARVAIKBADHSOGSTM4AFADPCCAMTM1NDK7NUD16PGFRALYPA1TPM4KC1APCAT1GP1BAMRC1NAGABMUTAPI4KAECHAECHBPURA2MGST3UMPSHCFC1FIP1PMLGDIR2CATsSRSF5SRSF7TXD12
Genes (26): FLNC, GP1BA, GRB2, GSTM4, HADHA, HADHB, HCFC1, LAMA2, LPIN2, MGST3, MRC1, MTM1, NFKBIA, NME7, PARVA, PCCA, PI4KA, PLD1, PML, PTK2, SRSF5, SRSF7, TPM4, UMPS, VWF, YAP1
